Paper: PMC10332306
Source: Rummagene, which extracts columns of genes from supplementary tables. Genes are given as human symbols even where the study used another organism, and not in the table's order.

Column: fcimb-13-1198115.pdf-2-Genes_expression
Genes (11): ACOXL CD177 CENPU GALNT14 H2AC14 H2AC16 H2BC14 H3C2 H3C8 MYBL2 RRM2

Column: fcimb-13-1198115.pdf-3-Genes_expression
Genes (13): ARSI CAMK2A CPAMD8 GPI HK2 HSP90B1 HSPA1A HSPE1 HSPG2 MCTP2 NCKIPSD TDRD9 WSB1
